Source: Rummagene, which extracts columns of genes from supplementary tables. Genes are given as human symbols even where the study used another organism, and not in the table's order.

Genes (7): CD19, CD33, TNFRSF17, TNFRSF8, EGFR, ERBB2, CD22
Column: bc3c00374.nxml--Target
Caption: there are 15 approved ADCs that have received regulatory approval anywhere in the world (**Table 6**)  List of Approved ADCs,21,115,452−456 with the Number of Related Documents in the CAS Content CollectionbCD33CD30HER2CD22CD79Nectin-4Trop-2BCMACD19Tissue factorEGFRFRα

Paper: PMC10655051
